Paper: PMC4578226
Source: Rummagene, which extracts columns of genes from supplementary tables. Genes are given as human symbols even where the study used another organism, and not in the table's order.

Column: v1.xml-Table_1-Unnamed_8
Genes (6): GALNT18 APOE OR11H4 MAF1 ADGRB3 PPA1

Column: v1.xml-Table_2-Unnamed_8
Genes (6): BACE2 CACNA1C DHRSX NIPA1 CLCN3 ITGBL1
